Paper: PMC10137117
Source: Rummagene, which extracts columns of genes from supplementary tables. Genes are given as human symbols even where the study used another organism, and not in the table's order.

Column: children-10-00647.nxml--Unnamed_1
Genes (9): CDON DISP1 DLL1 FGF8 FGFR1 GLI2 SIX3 TGIF1 ZIC2
